Gene lists read by software from the paper's tables and supplementary files (Rummagene). Names were converted to human gene symbols, whatever the organism studied; row order is not kept.

Genes (60): ABCC1 ACACA ACO1 ACSF2 ACSL3 ACSL4 AIFM2 AKR1C1 AKR1C2 AKR1C3 ALOX12 ALOX15 ALOX5 ATP5MC3 CARS1 CBS CD44 CHAC1 CISD1 CRYAB CS DPP4 EMC2 FADS2 FANCD2 FDFT1 FTH1 G6PD GCLC GCLM GLS2 GOT1 GPX4 GSS HMGCR HMOX1 HSBP1 HSPB1 IREB2 KEAP1 LPCAT3 MT1G NCOA4 NFE2L2 NFS1 NOX1 NQO1 PEBP1 PGD PHKG2 PTGS2 RPL8 SAT1 SLC1A5 SLC7A11 SQLE STEAP3 TFRC TP53 ZEB1
Column: DataSheet_2.xlsx-S2-Table_S1_annotations_of_60_FRGs; DataSheet_2.xlsx-S4-Table_S4_Univariate_Cox_regression_analysis_of_the_60_FRGs
Caption: Click here for additional data file

Genes (56): ABCC1 ACACA ACO1 ACSL3 ACSL4 AIFM2 AKR1C1 AKR1C2 AKR1C3 ALOX12 ALOX15 ALOX5 ATP5MC3 CARS1 CBS CD44 CHAC1 CISD1 CRYAB CS DPP4 EMC2 FADS2 FANCD2 FDFT1 FTH1 G6PD GCLC GCLM GLS2 GOT1 GPX4 GSS HMGCR HSBP1 HSPB1 KEAP1 LPCAT3 MT1G NCOA4 NFE2L2 NFS1 NQO1 PEBP1 PGD PHKG2 PTGS2 RPL8 SAT1 SLC1A5 SLC7A11 SQLE STEAP3 TFRC TP53 ZEB1
Column: DataSheet_2.xlsx-S3-Table_S3_Spearman_correlation_analysis_of_the_60_FRGs
Caption: Click here for additional data file

Genes (53): ABCC1 ACACA ACO1 ACSF2 ACSL3 AIFM2 AKR1C2 AKR1C3 CARS1 CBS CD44 CHAC1 CISD1 CRYAB CS EMC2 FADS2 FANCD2 FDFT1 FTH1 G6PD GCLC GCLM GLS2 GOT1 GPX4 GSS HMGCR HMOX1 HSBP1 HSPB1 IREB2 KEAP1 LPCAT3 MT1G NCOA4 NFE2L2 NFS1 NOX1 NQO1 PEBP1 PGD PHKG2 PTGS2 RPL8 SAT1 SLC1A5 SLC7A11 SQLE STEAP3 TFRC TP53 ZEB1
Column: DataSheet_2.xlsx-S3-Unnamed_1
Caption: Click here for additional data file

Paper: PMC9742468
